Gene lists read by software from the paper's tables and supplementary files (Rummagene). Names were converted to human gene symbols, whatever the organism studied; row order is not kept.

Genes (54): ACVR2A, AMER1, APC, ARHGAP35, ARID1A, ARID2, ASXL1, AXIN1, AXIN2, BCOR, BLM, BRAF, BRCA1, BRCA2, CDC73, CDK12, CDK8, CDKN1A, CIC, CREBBP, DNM2, E2F3, ERBB3, EZH2, GAB2, HLA-C, HNF1A, JAK1, KDM5A, KDM6A, KRAS, MET, NFE2L2, NOTCH1, NRAS, NSD3, PIK3C2G, PIK3CA, PLCG1, POLE, PTCH1, PTEN, RASAL1, RNF43, SMAD2, SMC1A, SOX9, STK11, TGFBR2, TP53, USP9X, WRN, ZFHX3, ZMYM3
Column: EMS118801-supplement-Supplementary_Table_1.xlsx-Supplementary_Table_1-Unnamed_3
Caption: as well as PDOs without mutations in the MAPK pathway, i.e. PDO-WT(#1) and PDO-WT(#2) (**Supplementary Table 1**)  Driver mutations present in the panel of CRC PDOs.Overview of driver mutations present in the panel of KRASG12X and BRAFV600E mutant CRC organoids used in this study. Left, CRC PDOs drawn from23. Right, CRC PDOs drawn from Foundation Hubrecht Organoid Technology (HUB)

Paper: PMC7610573
